Paper: PMC11423295
Gene lists read by software from the paper's tables and supplementary files (Rummagene). Names were converted to human gene symbols, whatever the organism studied; row order is not kept.

Column: DataSheet3.PDF-0-0; DataSheet3.PDF-0-0_1
Genes (15): ABCA13, ALB, APOB, ARID1A, CSMD3, CTNNB1, FLG, LRP1B, MUC16, OBSCN, PCLO, RYR2, TP53, TTN, XIRP2
